Paper: PMC8314043
Gene lists read by software from the paper's tables and supplementary files (Rummagene). Names were converted to human gene symbols, whatever the organism studied; row order is not kept.

Column: 3629624.f4.docx-0-Gene
Caption: Additional file 4: top 20 genes from VEGAS2 gene-based analysis showing the strongest association with BEHL1.0  Click here for additional data file
Genes (18): OR6C68, ADAMTS4, TRMT11, TAS2R8, NLRP13, IQCF6, HINT3, MRPL16, COL18A1, TAS2R9, OR6C70, PLPP7, AQP10, RABEPK, SHC3, PSMD14, PDK2, PRMT9

Column: 3629624.f3.docx-0-Gene
Caption: Additional file 3: the genes nominally associated with BEHLs at each frequency and PTA from VEGAS2 gene-based analysis (P < 0.05)  Click here for additional data file
Genes (139): TTBK2, TMEM121B, HAO1, ENTREP2, SLC14A2, BMERB1, BNC2, MAPK12, COA1, HHAT, YARS1, ECE2, ITGAM, TEDC2, CCDC66, MGARP, RBMS3, ATP8B1, TCERG1L, PLEKHA6, NOCT, SERPINA9, PPP1R1C, CERS4, WIPF3, SEMA5B, EBF3, PRUNE2, ACER1, ANKRD6, RHOJ, PLA2G4F, SACK1B, CNIH3, MPG, PON1, STYK1, CRHR1, TOGARAM1, MPV17L, MIMS1, MLC1, SLC16A13, PIK3R2, EMP2, MPND, NIPSNAP3A, SHLD1, RBAK, PIWIL4, TMTC2, GPR50, CT55, ATP8B2, DDX31, INPP4B, CAPS2, GPR132, TMBIM4, MED29, GGA3, PIK3R5, GMFG, S100PBP, ITGAX, SP140, SCG3, SEMA7A, MFHAS1, VPS39, FBXL5, SPIRE1, CDH19, DNAH9, TRMT11, PRDM16, RNMT, TTLL6, ATP2B1, GLIPR1, SLC7A14, FMOD, ALOX12, STK17A, WDR55, RAB20, TSR1, CAGE1, LSR, SLC9A9, EIF4E2, ANXA6, SGCG, CD200R1L, STARD9, ARID3B, GABRA3, GLIPR1L2, CASZ1, CRYBB3, MRPS17, ABCA1, MICAL2, PLPPR1, COL4A2, RBFA, GLIPR1L1, SAMD9, PCDH9, PDE11A, FGF12, ALDH4A1, GALNT9, BACC1, MYO1F, UBR5, HS3ST4, XIRP2, RAB27A, ADAMTSL1, SCAP, BLVRA, LGR4, PRND, FNDC5, AQP9, DYNC1I1, ARID5B, BRINP1, BSND, HINT3, ERI1, RBAK-RBAKDN, PPP1R9A, MAGI1, SLC60A1, MAST3, DPYSL4, FGD4

Column: 3629624.f3.docx-1-Gene
Caption: Additional file 3: the genes nominally associated with BEHLs at each frequency and PTA from VEGAS2 gene-based analysis (P < 0.05)  Click here for additional data file
Genes (149): PPP6C, NPAS2, TEP1, ABI3BP, KLK3, C3orf22, TMEM132C, HINT3, ADRM1, MAST3, DDX31, NFRKB, SYT16, FMOD, CERKL, GALNT9, USP30, GNA14, LDLRAD4, CCDC61, MEX3B, AFF3, EXOC5, CHD9, NDUFS2, WARS2, LRTM3, ANK3, IL16, SEMA7A, INPP4B, SHLD1, TRIM5, PDK2, SOX5, AVIL, SMARCA4, BMPR1A, SPTLC3, XIRP2, PSMD14, CRHR1, LVRN, ARID5B, UBALD2, ZNF721, IQCF6, DNAH9, SHC3, CHST12, CRB2, BRINP1, ADAMTS4, NGFR, RBM27, PRDM16, MRPL16, SNX14, FRMD3, RPS3, MUSK, MICAL2, APMAP, MAGI1, ST3GAL1, OR6C68, ARID3B, HNRNPA2B1, SCTR, TLE3, SLC22A3, NAV2, NCK2, CFAP161, NUP62, GLRA2, LONRF1, SLC66A3, U2AF2, TESC, LRP2, LRP8, SRL, CHST15, EGFR, ZNF880, TELO2, PLPP7, MYBPC3, DCUN1D2, ITGAM, SYNE3, MCOLN2, NLRP13, TAFA2, COL18A1, ZFAND6, HRG, KCNH1, ANO2, TLE1, ATP8B1, MAPK12, GSDMD, ADARB2, COL24A1, CABLES1, TAS2R9, NT5E, PFKFB3, TNFRSF10B, ALKBH2, PRMT9, SEMA4C, PRAG1, RASSF2, FAM194C, TMEM45B, CSF1, EMP2, LRBA, HDDC2, ATP8B2, OR6C70, NR1I2, SP140L, ST18, DNMT3A, RABEPK, SCN4B, CERS3, TAS2R8, GALNT16, PIK3R5, SAMD14, VSIG2, SP140, NLRP7, CAPN14, AQP10, GTF3C4, ITGA3, LGI1, TRMT11, SCAI, IL4I1, SLAMF7, GPR50, STAG2

Column: 3629624.f3.docx-2-Gene
Caption: Additional file 3: the genes nominally associated with BEHLs at each frequency and PTA from VEGAS2 gene-based analysis (P < 0.05)  Click here for additional data file
Genes (66): ZDHHC11, DPRX, TTF2, SPPL3, SEMA7A, GGA3, ADAMTS4, GALNT9, FAM194C, SETBP1, SNU13, CLK3, SCAMP5, OR51I2, ZNF816, STX8, LAMA3, EN1, TLR1, PRKD3, LLGL2, PEPD, INKA2, PSTPIP1, PRELID3A, WARS2, UNC119B, CCNQ, MAP3K7CL, SEMA4C, SLC22A14, EDC3, ARID3B, CEP72, IBA57, UBL7, IFNAR1, ANKRD53, CEBPZ, FGF12, DDX20, TMOD3, PCK2, MAGOH, FYTTD1, SLX4IP, NHS, SRP19, OR51B5, INPP4B, SLC16A9, RASGRP1, SLC30A6, CZIB, GNPTAB, SHLD1, MARCO, SART1, ASB5, LEO1, MYBPC3, HCN4, LTN1, UBQLN3, KMO, BACC1

Column: 3629624.f3.docx-3-Gene
Caption: Additional file 3: the genes nominally associated with BEHLs at each frequency and PTA from VEGAS2 gene-based analysis (P < 0.05)  Click here for additional data file
Genes (147): POMK, ELF4, VWC2, GC, KLRF2, COL15A1, ASB11, TAPBPL, SORBS1, DYNC1LI1, HECW2, ZNF133, KYNU, DCLK3, TRIP12, MRPS14, PHACTR1, AMTN, TRAF3IP3, TRPV4, CPT2, RAB37, MEPE, SLC7A8, GALNS, GPR107, DNAH8, DNAAF11, CHD8, FAM168B, IL2RA, SCHIP1, PIR, TEX14, NOTCH3, LHFPL6, ERICH6, PIK3AP1, DET1, MAGOH, NAA11, VAMP1, FSTL4, ADSS2, HNMT, VEGFD, MYH14, THSD7A, GALNT10, HIP1, TTC7A, ADAMTS16, FGF12, CD34, ACAN, GPATCH8, ZC3H13, FUT3, IL1RAPL1, MRPL51, ZYG11A, APRT, TTC7B, CHRNA7, PRKAR1A, ASB5, PIGA, LCLAT1, ARHGEF4, TBATA, GMPR, PDE1C, COL5A1, CRYBA1, C3orf70, ANKS1A, ADAMTS12, PLPP4, PGP, FNIP2, SPON1, BMERB1, ATG10, ZNF521, SPMIP2, LAMA3, PPARGC1B, RTP5, SPSB1, USP31, CLEC2A, RDH12, TRPM8, RAD51C, PRDM12, SERINC5, CD300LF, RNF43, RMDN2, ARHGAP32, CCDC80, COL4A4, TYW5, FNBP1, CRTAC1, GLDC, MUC7, CPAP, LOXL2, GLTP, STOX2, NUFIP2, CCNI, PALM2AKAP2, POTEA, TMEM132E, GRIA1, TMTC1, KLHL38, FNTA, GTF3C5, SKI, CLXN, CSRNP3, MFAP5, BTBD17, PPM1E, GCNT1, NFIC, NCMAP, DHX57, TRIM37, SEC14L5, ZNF701, SLC25A21, KCNH1, TCERG1L, GNA11, CATSPER4, ADAMTSL5, TSPOAP1, APOLD1, TRPM1, FGB, KCNJ3, NXPH2, TBC1D8

Column: 3629624.f3.docx-4-Gene
Caption: Additional file 3: the genes nominally associated with BEHLs at each frequency and PTA from VEGAS2 gene-based analysis (P < 0.05)  Click here for additional data file
Genes (152): DAGLB, NCMAP, DSG1, COL9A3, BRD9, BAG3, NCOA7, MACROH2A2, MGAT5B, TCF3, LYPD6, NKG7, LEPROTL1, GFOD1, HS3ST3B1, B3GALNT1, LHFPL3, CDK11B, DLL3, NFAM1, IL2RA, MAML3, IL33, SRRM1, LPP, GOLGB1, PRDM5, CLMN, CIBAR2, TOX3, THOC5, ZNF318, LDHAL6B, SLC39A11, MMP9, PSORS1C2, EAF2, CTNS, GUCY1A2, EPHA8, MCM9, AKAP12, EIF2A, BORCS5, CMIP, PAPPA, CPLX4, MCAT, NOL11, SLC22A7, BCL11B, RILPL2, KYNU, ENO3, ERC2, DNAAF11, G3BP1, TMEM196, PLPP4, DNAH8, NUFIP1, CLDN1, PTCHD4, FDFT1, KLF13, MTMR3, CDKAL1, SERPINE2, JAG1, HDAC9, IFNGR1, AMMECR1, ATXN7, ASF1A, LDLRAP1, RRP8, PPARGC1B, IQCB1, PDE10A, NR3C1, ARHGAP18, JPH1, COPE, CD300LF, PIK3CD, FAM184A, LAMA3, OGFR, RASAL2, CTSD, FHIP2A, MYO1E, TAF5L, ADGRA3, GLDC, SLC35E2B, CCNJL, DNPEP, SREK1, GIT1, SUPT5H, RAB37, INSYN2B, CFAP69, VRTN, THOC7, LTA4H, FAM20A, C3orf49, HORMAD2, CD300LD, ZFHX4, TTC17, PSMD6, NF2, MYO18A, LRIF1, MATN2, FRY, CD34, GABRA3, TBC1D8, PSPC1, PPP1R13B, CHRD, CLEC16A, PIP5K1B, IL1RAPL1, CSRNP3, PRKN, MAP9, IFITM10, PPM1L, BTBD16, C3orf70, XRCC5, METTL8, MYO1C, GRIN3A, GLIPR1L2, OTOL1, TAS2R4, KLHL2, MAP1LC3B, LEF1, GLTP, KCND3, TTC39B, PTPN12, PRPS1L1, IL6, GPC6

Column: 3629624.f3.docx-5-Gene
Caption: Additional file 3: the genes nominally associated with BEHLs at each frequency and PTA from VEGAS2 gene-based analysis (P < 0.05)  Click here for additional data file
Genes (126): ANKRD30B, MARVELD3, SEC14L5, PALM2AKAP2, FCER2, SLC17A7, ZNF521, KLHL3, PSG11, ZSWIM3, FGF12, BMAL2, RRP8, PTMS, CCSER2, TBC1D1, CXCL13, PRELID3A, DTNBP1, EMP1, DGKI, PIGA, SAMD14, STK32A, BCAS1, KYNU, PDK2, SDHAF3, TTC7A, ZNF23, GALNT9, DMD, GPR15LG, AMD1, PIAS4, TLE1, ELF4, COL18A1, L3MBTL3, PDE1C, LOXHD1, KLHL2, STEAP1B, MARCO, PCARE, TAT, TSR1, C3orf70, AQP3, ARHGEF3, IL1RAPL1, LSAMP, ARHGAP22, RASA1, SP140, DAGLB, OTOL1, GABRA3, RC3H1, LYPD6, COL5A2, ITGA1, PTPRE, PIR, GLIPR1, ZFAT, PSORS1C2, PHLPP2, SYN3, B3GALT5, CRTAC1, MCAT, ASB11, EDDM3B, FOXN3, SHLD1, TBC1D8, COL19A1, CCNI, POFUT1, BACH1, STOX2, MRPS14, LCLAT1, INSYN2B, ATP6V1E2, DNAH11, FNDC3B, ADAMTS4, TRPM1, FAM131B, GLIPR1L2, GLTP, LAMA3, THSD7A, TRPV4, BRINP1, NLRP13, LHFPL6, PTP4A3, E2F3, COL5A1, GPR107, CRHR1, DOCK2, CCKAR, MAFF, TNFRSF10B, RHOJ, NR3C1, RHBG, PNPLA2, NCK2, POU6F2, MROH5, SLX4IP, SRL, SGPL1, VPS8, DNAAF11, KCNQ5, FARP2, UNC119B, TMTC1, CSRNP3, TBATA

Column: 3629624.f5.docx-0-Gene
Caption: Additional file 5: top 20 genes from VEGAS2 gene-based analysis showing the strongest association with BEHL2.0  Click here for additional data file
Genes (19): CEBPZ, LTN1, OR51I2, MYBPC3, CLK3, UBL7, ARID3B, ADAMTS4, UBQLN3, TTF2, ZDHHC11, TMOD3, LLGL2, SLC16A9, EDC3, LAMA3, MAP3K7CL, INKA2, SEMA7A

Column: 3629624.f6.docx-0-Gene
Caption: Additional file 6: top 20 genes from VEGAS2 gene-based analysis showing the strongest association with BEHL4.0  Click here for additional data file
Genes (15): APRT, PIR, CCNI, CLEC2A, IL1RAPL1, CRTAC1, ASB11, HNMT, PIGA, CPT2, GTF3C5, KLHL38, FUT3, GLTP, GRIA1

Column: 3629624.f7.docx-0-Gene
Caption: Additional file 7: top 20 genes from VEGAS2 gene-based analysis showing the strongest association with BEHL8.0  Click here for additional data file
Genes (17): LEF1, PLPP4, AMMECR1, TAS2R4, G3BP1, BCL11B, EAF2, SLC35E2B, OTOL1, NR3C1, CD300LD, NCOA7, FAM184A, CDK11B, SLC22A7, TBC1D8, KLHL2

Column: 3629624.f8.docx-0-Gene
Caption: Additional file 8: top 20 genes from VEGAS2 gene-based analysis showing the strongest association with PTA  Click here for additional data file
Genes (19): KLHL2, PIR, ADAMTS4, RC3H1, MCAT, PDE1C, PSORS1C2, PIGA, RHBG, FAM131B, ZNF23, RRP8, POFUT1, GLTP, VPS8, GLIPR1L2, OTOL1, PSG11, C3orf70
